Gene lists read by software from the paper's tables and supplementary files (Rummagene). Names were converted to human gene symbols, whatever the organism studied; row order is not kept.

Genes (24): AHR, ARNT, ACTB, AMBP, BDH1, ALB, ANXA2, ALDH9A1, NAT2, BAX, ANXA6, C3, ARG1, BDKRB2, APOE, ACTN4, ALDOB, BTD, APOH, BLVRB, APOA1, ADAM8, SERPING1, AGT
Column: 41598_2025_24410_MOESM1_ESM.pdf-3-Gene_Symbol

Genes (20): ATP7B, ENPP1, SERPINA1, PPARG, G6PC1, YARS1, POGLUT1, INS, HFE, MARS1, APP, NOD2, LRP5, PNPLA3, SMPD1, ABCA4, TGFB1, LIPA, TERT, ALPL
Column: 41598_2025_24410_MOESM1_ESM.pdf-3-Gene_Symbol_1

Genes (19): SPINK1, MT-ND3, PALB2, SOST, SKIC2, CDKN3, GFPT1, TNFAIP3, CYP4A11, PIGA, LMBRD1, GREM1, ACSL3, GPT2, PARP1, ADH1B, AGER, SI, FOXO1
Column: 41598_2025_24410_MOESM1_ESM.pdf-3-Gene_Symbol_2

Genes (18): GPAM, PRKCQ, MRPS7, RORA, MYB, OSM, CD68, IFNAR1, BLVRA, ROCK1, PPP2R2B, SERPINF2, OGG1, IL18BP, IL1RAPL2, SLC5A2, RPS24, TRAPPC9
Column: 41598_2025_24410_MOESM1_ESM.pdf-3-Gene_Symbol_3

Genes (25): CTSE, CLU, CANX, CPS1, CDC25B, CYP8B1, CP, CRP, CYP3A4, CHRM3, CYP2C9, CKB, CYP1A2, CSF3, CYP2E1, CAT, CTNNB1, CDS1, CYP2B6, CYP2A6, SERPINA6, ABCC2, COL3A1, DBT, CYP2C19
Column: 41598_2025_24410_MOESM1_ESM.pdf-4-CA3

Genes (15): LRRK2, PNPLA2, COL1A1, FASN, ACE, CPT1A, CYBB, ABCA1, BSCL2, KRAS, VCP, STAT3, PTEN, FAS, CPT2
Column: 41598_2025_24410_MOESM1_ESM.pdf-4-HNF4A

Genes (19): TPM1, CPOX, DPM1, C4A, A2M, TNFRSF1B, PPIG, TLR3, CCN2, AKR1D1, DICER1, CUL3, TET2, STAR, LIFR, APOA2, CD55, ATF4, RIPK1
Column: 41598_2025_24410_MOESM1_ESM.pdf-4-MTRR

Genes (22): SLC38A8, VARS1, SPTBN1, CD5, BID, BIRC3, SPINK5, FNDC5, TSEN2, ECH1, STEAP3, GLP1R, DAXX, FARSA, CDH4, ADH5, LECT2, SLC34A2, TRB, AREG, IGFBP2, RDH5
Column: 41598_2025_24410_MOESM1_ESM.pdf-4-TRIM8

Genes (25): FMO3, GC, GADD45A, ACSL1, CXCL1, EIF4EBP2, GOT1, DLAT, GDI1, E2F1, GPT, DHFR, NR5A2, EPHX1, ENO1, GCLC, F3, ERN1, GPD1, GRK4, FGA, CELA1, ECHS1, FLT1, GCLM
Column: 41598_2025_24410_MOESM1_ESM.pdf-5-DDB1

Genes (15): CYBA, HNF1A, AR, LDLR, LEP, HBB, AKT1, CFTR, SMAD4, FBN1, BRAF, JAG1, EGFR, LPL, MET
Column: 41598_2025_24410_MOESM1_ESM.pdf-5-F2

Genes (20): TCF7L2, GCG, POLR1C, NPPB, MBOAT7, ADRB2, BCAP31, CLCN2, MAPK14, PSMB8, BMPR1A, GHR, TKT, BGLAP, PHGDH, SDC1, CLCNKA, HSPA4, SPTAN1, FTO
Column: 41598_2025_24410_MOESM1_ESM.pdf-5-SF3B1

Genes (22): DRD3, ONECUT2, CPB2, KMT2C, SOAT2, KDM1A, RBP3, TLR6, CFD, PTPN1, PPP3CA, KIF11, TFAP2B, SLC1A3, CYP4F3, PTPRD, CYLD, OGT, FUT2, FGL1, DOCK7, NRP1
Column: 41598_2025_24410_MOESM1_ESM.pdf-5-MIR363

Genes (25): IL6, GSTT1, GSR, HMGB1, HLA-B, IFNA2, HPD, GSTA4, IFNG, HLA-A, IGF1, IL1A, GSTP1, CFH, GSTM2, HPX, HMOX1, HLA-DQB1, GSTM3, IL4, HRH2, GSTM1, IL1B, GSTM4, HSPA5
Column: 41598_2025_24410_MOESM1_ESM.pdf-6-GSN

Genes (16): TSC1, FABP4, ATM, ACADS, MSR1, SREBF1, INSR, HLA-DRB1, NRAS, GGT1, ACOX1, SLC2A1, CASP8, ABCB11, CDKN2A, TLR4
Column: 41598_2025_24410_MOESM1_ESM.pdf-6-NAFLD1

Genes (21): IGFBP3, IL21, CTSB, SLC6A4, FGFR4, FGF19, CREB1, PRKAA1, ACACB, XPNPEP3, PLA2G4A, TOR1A, DPP4, SLC25A1, TBX20, NCAM1, ANGPTL3, NDUFAF6, ACE2, EPHX2, ETV6
Column: 41598_2025_24410_MOESM1_ESM.pdf-6-DDIT3

Genes (20): DRD1, SULT2A1, CES2, CDSN, PHB1, HSP90AB1, CTPS1, THRB, RUNX3, RPLP0, GPC4, VPS53, RHBDF2, CASP7, CFLAR, WNT3A, RPS17, QARS1, LGALS3BP, CSNK2B
Column: 41598_2025_24410_MOESM1_ESM.pdf-6-FHIT

Genes (25): LCN2, DNAJB9, ME1, KNG1, FADS1, LTF, MMP9, IRAK1, KRT8, CXCL10, MAP3K5, ITPR1, MST1R, MMP2, IL17A, ABCC1, LBP, LGALS3, JUND, IL18, MTHFR, MDH1, MST1, MAT1A, KRT18
Column: 41598_2025_24410_MOESM1_ESM.pdf-7-IL11

Genes (18): VDR, ICAM1, MTOR, LCAT, CETP, MYC, TNFRSF1A, PCSK9, CCND1, LRP6, LIPC, JUP, PTPN11, AFP, CXCL8, BRCA1, CAV1, MTTP
Column: 41598_2025_24410_MOESM1_ESM.pdf-7-MIR27B

Genes (22): UCP3, SREBF2, CD163, HLA-C, DHCR24, GDF2, SPARC, CD59, CHIT1, GDF15, CNR1, ADIPOR1, ANGPT2, MUTYH, ALAD, IGFBP1, PPIB, PRL, AKT3, IRF4, ALG6, PPP1CB
Column: 41598_2025_24410_MOESM1_ESM.pdf-7-EIF2AK2

Genes (22): VIL1, MYO6, GAL, HNRNPK, MRC1, ROBO1, AUP1, MAPK9, ADH1A, CLCF1, UGT1A5, HMGA1, ACER3, MPC1, DHX9, DRD4, TRIM21, ZPR1, TSLP, OLR1, EPHA2, ADAMTSL1
Column: 41598_2025_24410_MOESM1_ESM.pdf-7-CISD2

Genes (25): NFE2L2, PNP, NOTCH1, PGM1, PPARA, PLS3, P4HB, POLG, PRKCD, PDK4, PAH, PCYT1A, PCOLCE, PC, NME2, PLG, PYGL, MED1, PZP, POLR2G, OGDH, PRKDC, PON1, PLAT, ABCB1
Column: 41598_2025_24410_MOESM1_ESM.pdf-8-NDUFS3

Genes (21): ATG7, APOC3, MPO, BRCA2, TNFRSF11B, OFD1, NFKB1, STAT1, OTC, BCL2, ESR1, GCK, SERPINE1, SMAD3, MYH9, LITAF, RAF1, ACTA2, ABHD5, FASLG, UGT1A1
Column: 41598_2025_24410_MOESM1_ESM.pdf-8-SLC25A13

Genes (22): MAT2A, UGT1A7, TLR9, CHUK, HSD11B1, RPS27A, EPAS1, SLC39A8, KL, CDH2, CEACAM5, MATR3, SMAD7, GPI, VTN, GAN, IL1R1, CIDEC, BCL6, NAMPT, AXL, UCP1
Column: 41598_2025_24410_MOESM1_ESM.pdf-8-MIR335

Genes (22): ALPI, GTF2I, INPPL1, TNFRSF4, PRDX5, AZGP1, GSK3A, TRMT10A, CASP2, TSPO, CNR2, AMH, HLA-DPA1, TXNIP, HLA-DRB5, IL23A, KHK, TP53BP1, IGF2BP2, TNC, STOX1, SERPINA7
Column: 41598_2025_24410_MOESM1_ESM.pdf-8-BRAT1

Genes (25): CCL2, TNF, TLR5, SOD2, CCT3, SUOX, SRP72, NR2F2, SULT2B1, SOD1, SORL1, SULT1E1, RBP1, COL14A1, TGFBR1, TBXA2R, SHC1, TTR, TALDO1, SLPI, SPP1, S100A11, SORD, SOD3, TF
Column: 41598_2025_24410_MOESM1_ESM.pdf-9-RASA1

Genes (17): GRN, SLC27A4, RPGRIP1L, RXRA, IDH1, IFIH1, ACACA, THBD, TUG1, HIF1A, RBP4, NLRP3, GFER, MEFV, IRS1, TLR2, PEX2
Column: 41598_2025_24410_MOESM1_ESM.pdf-9-FLNA

Genes (20): MMP13, PLCG2, STAT5A, UGT1A4, ADIPOR2, RARS1, PRKAA2, WNT5A, CCL3, GSS, GPX4, TNFSF10, SNAI2, HDAC9, ABCG1, RPS6KA3, THBS1, ERLIN2, S100A9, NADK2
Column: 41598_2025_24410_MOESM1_ESM.pdf-9-TIMP2

Genes (20): MICB, PARVB, RFT1, P2RX7, CPN1, NRG3, IL19, APEX1, JAZF1, MCM7, UBD, NEDD4L, KAT5, USP7, BPTF, PRPF8, GPC6, SH2B1, XPO5, LOC102723407
Column: 41598_2025_24410_MOESM1_ESM.pdf-9-FCN2

Genes (25): IL1R2, GSTO1, FADS2, TUBA1A, SLC22A8, NR1I2, SELENBP1, REEP5, ADIPOQ, RGN, AIFM1, USP5, VIM, PEX11A, GGH, NR0B2, FCMR, ACOX3, WASL, ATG5, LRAT, F2RL3, VWF, NREP, TAGLN2
Column: 41598_2025_24410_MOESM1_ESM.pdf-10-VEGFA

Genes (20): MT-CYB, ATP2A2, HAMP, PMS2, FTL, PTPRC, FABP12, PEX26, CTSD, IL1RN, SERPINC1, ALK, ALMS1, TGFBR2, UCP2, TARDBP, SCD, PRMT7, AGTR1, EGF
Column: 41598_2025_24410_MOESM1_ESM.pdf-10-CERNA3

Genes (22): CA2, NPC1L1, TAP1, PAX5, DSG1, FBXW7, CCR1, MERTK, TMPO, STING1, DKK1, TAP2, GNMT, CAD, NPY, CNTNAP2, UGT1A6, APPL1, NQO1, PEMT, SLC25A3, AKR1A1
Column: 41598_2025_24410_MOESM1_ESM.pdf-10-BIRC5

Genes (24): SERPINA12, NNMT, CTRC, SERPINB3, ZHX2, SPEN, MAP2K4, APOF, XRCC3, APLN, CDH5, LPCAT3, ITPR2, UBE2D1, SARDH, ENPP2, SELENOP, SIRT2, ACSM2A, NCAN, MTARC1, PPP2CA, LRRC8A, PDE4A
Column: 41598_2025_24410_MOESM1_ESM.pdf-10-CDKAL1

Genes (25): SLC13A4, CCT5, RIPK3, AASS, ACTR3, IMMT, BPNT1, PDLIM5, PANX1, HAVCR1, TUBB4B, PNRC1, HACL1, GANAB, XYLB, BRD4, ABI1, PARK7, PUM1, NR1I3, CAP1, PAN2, NR1H4, EDEM1, NR1H3
Column: 41598_2025_24410_MOESM1_ESM.pdf-11-GDA

Genes (18): LEPR, MSH2, STK11, BDNF, HSPD1, PPARGC1A, NEU1, NOS2, HBA1, TH, IFNA1, APOA5, HMGCR, NR1H2, MMP1, XBP1, SLC27A2, CASR
Column: 41598_2025_24410_MOESM1_ESM.pdf-11-MIR143

Genes (21): TNFRSF8, SP1, PRDX1, IL17RA, CFAP418, CASP9, SERPINH1, KCNMA1, HDAC1, NLRC4, CD38, KEAP1, CEBPB, WASHC5, SNTA1, TPM3, POU2AF1, PRKACG, ERLIN1, MMP7, CSF1
Column: 41598_2025_24410_MOESM1_ESM.pdf-11-CACNA2D1

Genes (24): IL16, KLF4, TFEB, PALLD, AQP9, HSP90B1, SLC9A9, KCNQ3, MAP3K11, TUBA8, NTS, AOC3, DLG5, AKR1B10, RB1CC1, SYNGAP1, SAMM50, GRK2, COLGALT1, PDXK, MAVS, CD2, LFNG, ADAMTS9
Column: 41598_2025_24410_MOESM1_ESM.pdf-11-CD82

Genes (25): TMED7, CFAP20, MCCC1, DNAJC12, UNC93B1, TCTN1, ERLEC1, ATP6V1D, TMEM164, SESN2, MAP1LC3B, NOX4, LAP3, SLC10A7, COQ9, SENP2, TMEM38B, SPIN2A, HAO2, UGT1A9, UBA5, OCIAD1, DHRS7, IL22, ECHDC1
Column: 41598_2025_24410_MOESM1_ESM.pdf-12-EIF2AK1

Genes (22): LPIN1, EIF2AK3, CYP1A1, SLC27A5, TREM2, CLCNKB, MSH6, CXCR4, DNMT1, CD4, PDGFRB, TM6SF2, YAP1, ASS1, HP, KRT7, DSP, CYP7A1, CD79A, TNFSF11, IFT172, SIRT1
Column: 41598_2025_24410_MOESM1_ESM.pdf-12-MLH1

Genes (24): UBE3A, TPM2, CXCL9, IL33, SLC39A4, LTBP3, CCK, HSP90AA1, RARRES2, DNASE1, IL6ST, CHI3L1, TRAP1, GOLM1, HDAC8, COX6B1, GPX1, UPB1, SLC25A22, PRKAB1, S100A8, ABCC3, UGT1A8, IFNL3
Column: 41598_2025_24410_MOESM1_ESM.pdf-12-TXN

Genes (23): TAGLN, PDLIM7, CTSS, KANK4, DLST, SPECC1L, CX3CL1, PIN1, NAT1, GRHL2, RTN4, KLB, BRD2, SNRNP200, FDPS, PDGFA, LOXL2, XRCC5, SETD1B, TLL1, ALCAM, UBQLN4, TRIM28
Column: 41598_2025_24410_MOESM1_ESM.pdf-12-GBA3

Genes (23): MTPN, TP53, ALDH1L2, PTGS1, PTF1A, PTGS2, EDNRA, DGAT2, AKR1C1, ATOH8, NFXL1, SLC22A6, RDH13, ZDHHC23, SLC22A5, PPTC7, SNX18, CCDC80, SGF29, SLC25A29, CADPS2, CCR2, SULT1C3
Column: 41598_2025_24410_MOESM1_ESM.pdf-13-TMEM117

Genes (19): ALDH2, MAPK1, PLAU, FN1, JUN, RETN, EIF2AK4, AKT2, SERPINF1, DYSF, HNRNPA1, BMP6, CASP3, SDCCAG8, RUNX1, ERCC2, VCAM1, HK1, SLC27A1
Column: 41598_2025_24410_MOESM1_ESM.pdf-13-LIPE

Genes (19): PTX3, PSMB9, PKM, ATP5F1A, WWTR1, CRH, ACLY, PLTP, PRDM1, SLC2A4, HPS1, CD79B, CRAT, ADRB3, NOS1, GLS, NDUFA13, ITGA8, BTNL2
Column: 41598_2025_24410_MOESM1_ESM.pdf-13-ADAMTSL2

Genes (22): EEF1A1, ITLN1, SYN2, RPL27, GNAI2, YBX1, YWHAQ, FUT4, TET3, SERPIND1, SLC6A9, AGXT2, MCM5, MLKL, PLIN5, RICTOR, HNRNPU, IGFBP7, ACOT12, FLG2, CXCR5, DROSHA
Column: 41598_2025_24410_MOESM1_ESM.pdf-13-XRCC6

Genes (20): RNF220, ABCA4, FABP3, TNNI3K, FAAH, PLEKHG5, KIF1B, RHCE, ELOVL1, IL23R, PINK1, PARK7, ECE1, ALPL, AGL, YARS1, DNAJC6, MFN2, RHD, FOXD3
Column: 41598_2025_24410_MOESM1_ESM.pdf-14-IBD7

Genes (21): NGF, SLC6A3, SCARB1, NRG1, GLUD1, FTH1, XDH, SMARCAL1, CEBPA, EP300, ADAR, TIMP1, CNGB3, EIF2B4, SLC30A10, EZH2, SLC40A1, FFAR4, CES1, RB1, MAPK8
Column: 41598_2025_24410_MOESM1_ESM.pdf-14-IL6R

Genes (24): EFTUD2, PLIN2, CYP4F2, HCFC1, DRD2, CCN6, DDX3X, CDK1, TLR1, GPBAR1, RPS6KB1, IARS1, YWHAE, EDA, UGT1A10, CCL11, APOA4, FDFT1, ALOX12, HSPA8, PRSS1, GOT2, ADK, SCT
Column: 41598_2025_24410_MOESM1_ESM.pdf-14-COA8

Genes (21): CASP6, SVIL, H1-4, PLB1, SPHK1, RBFOX1, PRSS2, NSMCE2, CXCL11, MRTFA, SPN, SIK3, BBC3, TSHB, RPS11, SCAP, IGFBP5, OPRM1, MAP3K14, DNM3, HHIP
Column: 41598_2025_24410_MOESM1_ESM.pdf-14-KDM6B

Genes (18): GBA1, FMO4, INAVA, PKLR, FMO1, ECM1, COPA, CADM3, REN, PSEN2, MPZ, NCF2, IL10, MUC1, SLC27A3, ZNF687, LMNA, NOTCH2NLC
Column: 41598_2025_24410_MOESM1_ESM.pdf-15-ATP1A1

Genes (20): BMP4, CHEK2, TJP2, GCKR, CDK4, ELANE, CYP17A1, CFI, MT-ND6, TRIM32, SELE, RELA, BBS5, MDM2, TFR2, HJV, CD19, AGPAT2, IGF1R, CEL
Column: 41598_2025_24410_MOESM1_ESM.pdf-15-MIR18A

Genes (22): CLRN1, PRKD1, DNAJC21, HTR2A, RPL5, MYH2, MAP3K7, TXNRD2, NDUFB3, RPL10, NOP10, MDH2, TMPRSS6, CCL20, CYP46A1, DARS1, TRAF6, ATAD3A, PXDN, IAH1, TRAF3, EPRS1
Column: 41598_2025_24410_MOESM1_ESM.pdf-15-CXCR3

Genes (22): YWHAG, AEBP1, RPL10A, MGAM, CXCL16, PPT2, ATP8A2, DMGDH, ULK1, ADRB1, HNMT, INSIG1, CCN1, NUCLEOLIN, RPS15A, SUCO, DLG2, FCRL3, HS3ST1, PIP, TFF3, GABRA1
Column: 41598_2025_24410_MOESM1_ESM.pdf-15-PER2

Genes (21): MPV17, PDE11A, SLC19A3, SP110, ADAM17, ATG16L1, FARSB, NBAS, APOB, ZAP70, CTLA4, ABCG8, SAG, HADHA, HTRA2, BMPR2, FABP1, GIGYF2, IL37, HOXD10, ARCN1
Column: 41598_2025_24410_MOESM1_ESM.pdf-16-ARV1

Genes (24): MAOA, KRT19, EYA1, PPARD, CD14, MYL2, WNT1, IL13, DGAT1, POMC, GSK3B, FGF23, DNAH8, GHRL, CDKN1A, CYP1B1, CCL5, POR, NDUFS1, LRPPRC, CD274, ADA2, ABCB7, MIF
Column: 41598_2025_24410_MOESM1_ESM.pdf-16-TERC

Genes (20): ANXA11, HUWE1, PLAUR, MASP2, ACSM2B, CYP2J2, FOXA1, CLTC, SUFU, STUB1, DYNC2I2, COL13A1, TGM2, ELAVL1, EGR1, COQ5, GCGR, HSPA9, ATF6, SLC39A14
Column: 41598_2025_24410_MOESM1_ESM.pdf-16-USP9X

Genes (23): GPLD1, SYVN1, CFL1, WDR81, RCOR1, EIF4A3, INSIG2, CCR9, UTRN, MYO18A, SRSF1, TMC4, CGAS, PTBP1, RPL3, VEGFB, VSIG4, TYSND1, HLA-DQA2, TAMM41, CLDN2, SIK1, GSDMD
Column: 41598_2025_24410_MOESM1_ESM.pdf-16-AGPAT1

Genes (16): GNB4, CAV3, PDCD1, CBLB, GBE1, DNAJC13, POGLUT1, CX3CR1, DZIP1L, ATP2C1, MME, GYG1, KALRN, SEC61A1, DNAJB11, EIF4G1
Column: 41598_2025_24410_MOESM1_ESM.pdf-17-AGXT

Genes (19): RUVBL1, LOX, SMARCA4, HMGCS2, PEPD, ALPP, FOS, IRS2, MLXIPL, MYD88, AHSG, TULP1, SELP, FGB, BMP2, FGF21, SHBG, SERPINA3, SLC10A1
Column: 41598_2025_24410_MOESM1_ESM.pdf-17-MIR212

Genes (22): ATP5F1E, UGT1A3, DNAAF11, SIRT6, STEAP4, YY1, SLC13A5, CCL4, TRIB1, MASP1, PRKCA, SIRT3, RPS10, MICA, GRB2, PLCB1, DBH, THBS2, HLA-DRA, POSTN, IRF3, TUBB
Column: 41598_2025_24410_MOESM1_ESM.pdf-17-SLC4A4

Genes (21): COMMD1, IRX3, NDRG2, PPIF, TRAF1, HIC1, YWHAZ, MLX, ASTN2, SLC26A6, RPTOR, PYCARD, IL27, SLC17A3, HYOU1, SPOP, RGS6, TMSB4X, SLAMF1, PSMD9, INS-IGF2
Column: 41598_2025_24410_MOESM1_ESM.pdf-17-MCM3

Genes (9): ADH1C, UCHL1, PROM1, ELOVL6, PHOX2B, PKD2, SNCA, PPM1K, HSD17B13
Column: 41598_2025_24410_MOESM1_ESM.pdf-18-HTT

Genes (7): PLIN1, SHH, GH1, POLR3A, CD44, MYH14, FXN
Column: 41598_2025_24410_MOESM1_ESM.pdf-18-DNMT3A

Genes (9): GRIA3, SLC25A12, IRF1, ANGPTL8, C11orf65, USF1, KLF6, HSPA6, SLC25A10
Column: 41598_2025_24410_MOESM1_ESM.pdf-18-HSPA1A

Paper: PMC12627768
